Paper: PMC11880340
Source: Rummagene, which extracts columns of genes from supplementary tables. Genes are given as human symbols even where the study used another organism, and not in the table's order.

Column: 41467_2025_57361_MOESM8_ESM.xlsx-spp1-Unnamed_1; 41467_2025_57361_MOESM8_ESM.xlsx-spp1-Unnamed_8
Genes (29): CD36 MARCO SPP1 FPR3 SDC2 CD163 SLAMF9 TUBB GPNMB IL4I1 CTSL FABP5 MIF LIPA CCL2 FCGR2B TUBA1B COXFA4L3 FN1 FCGR3A MT2A AP2S1 SLC39A8 LGMN CSTB HLA-DQA1 FBP1 MSR1 STAT1

Column: 41467_2025_57361_MOESM8_ESM.xlsx-spp1-Unnamed_12; 41467_2025_57361_MOESM8_ESM.xlsx-spp1-Unnamed_19
Genes (34): LILRA5 FCN1 SELL S100A9 FPR1 NAMPT MPEG1 STXBP2 IL1B MCEMP1 FOSB SERPINB9 S100A12 LYZ CFP CSTA SLC25A37 CSF3R MNDA CD93 CPVL S100A8 RETN MARCKSL1 APOBEC3A IL1RAP HPSE ICAM3 IFITM2 VCAN SLC2A3 SERPINA1 CORO1A PPIF

Column: 41467_2025_57361_MOESM13_ESM.xlsx-Fig2a-Unnamed_0; 41467_2025_57361_MOESM13_ESM.xlsx-Fig2b-Var1
Genes (10): IL6 IL1B IL18 JAK1 IL12A JAK2 IL12B TNF JAK3 IL1A
